Paper: PMC5955526
Source: Rummagene, which extracts columns of genes from supplementary tables. Genes are given as human symbols even where the study used another organism, and not in the table's order.

Column: pbio.2005130.s009.xlsx-B-Gene
Caption: [26] (blue). We then tested pairs of correlation coefficients between representative functional gene groups (**S8A Table**)  Gene functions of haploinsufficient genes.(A) GO terms enriched in each gene group. (B) Genes and annotated GOs in each gene group. GO, gene ontology.(XLSX)  Click here for additional data file
Genes (271): CDC42EP3, POLR2H, TRAF3IP2, RUVBL2, GTF2H1, TAF3, PWP2, GLE1, MBD5, LSM2, HEATR1, MCM5, MED11, CDC23, YAE1, SMC1A, ALG1, CDC5L, TRAPPC10, NUP93, POLR2B, CKS1B, NMD3, BET1, BNIP1, TSEN34, SH2D3A, DAD1, ESCO1, OSGEP, RPS5, DPAGT1, TAF7, TIMM17A, NHP2, RFC2, PRPF3, NAT2, UTP4, UTP11, STN1, GTF2H3, AATF, RFC5, NOP9, MAP3K5, PABPC1, USE1, PGS1, NDC1, DOP1A, NSMCE2, GNPNAT1, SEC62, NEO1, HSPD1, PLP2, SMC2, SNRPD2, GINS3, TRAPPC2, TAF5, CEBPZ, TOP2A, RPL10, TIMM23, RPL32, EXOSC7, SF3B3, FAF1, SEC63, NXT1, RAD21, BRF1, POLR2C, EFNB1, MNAT1, CYTH1, TAF12, CCT6A, DNLZ, HSPE1, TRAPPC9, USP6, VSX2, CCT3, POLR1F, NGDN, MED17, GTF2H4, NIP7, POLR2G, TIMM22, TAF13, HAS1, IMP3, EXOC4, TOMM20, NSL1, NSF, TTI1, MED6, TBL3, TOMM22, AIRE, TUBGCP2, DR1, NUTF2, NSA2, DDX52, CSE1L, EXOSC4, POLR2E, CDC34, TAF10, CDC7, ADAT2, CDS1, EXOSC9, GPN3, RPL5, UTP20, PGK1, UTP23, PIGZ, TCP1, CCT7, MCM2, NET1, POLR1B, HSD11B2, PIGQ, MLST8, TRNT1, PSMC5, SNU13, EXOC6, EXOC7, DCP2, RPS15, LSM5, NOL6, ARRB1, STX5, SSPN, CDC16, SMC4, MCM4, GPAA1, TAF1, TPI1, HSCB, DHX16, NSMCE3, EXOSC8, POLR1C, RUVBL1, RPL28, CDC20, MED8, NOP58, ALG2, WBP1, NUF2, GAB1, RIOK2, NOP14, PREB, USO1, POLR2L, TOMM40, CCT8, CIAO1, SEC24B, UTP15, ALG14, EMG1, SF3A2, CETN3, GDI1, FBXW7, AAR2, ORC6, VTI1B, CACNB3, TIMM44, NXF1, SSU72, PAK1IP1, RRP9, DPM1, SMC5, TSR1, NDC80, FHL1, RTP1, RRN3, DSN1, KRI1, BDP1, RSL24D1, CHCHD4, CCT5, CCT4, RPL18A, MCM3, SOX9, PSMC2, SNRNP200, RRP12, SPOP, MOB2, TSEN2, SMC3, EIF3B, EXOC8, TRAPPC4, POLR3D, TAF6, TRMT5, ORC3, CD248, YRDC, TXNL4A, MED21, NCAPG, RPN2, ANAPC11, SPC25, EXOC1, DNAJC19, AQP9, POLR3K, PCM1, NUS1, NUBP1, SF3A1, SCD5, NFS1, RPL30, UBE2K, NUP85, TEN1, MCM6, APOBEC3G, SF3A3, MCM10, RIOK1, POLR2J, PSMC4, CDC45, EXOC2, PDCD11, PMPCA, MPHOSPH10, RPLP0, MCM7, TICRR, PPP1R7, TTC4, TAMM41, COG3, DKC1, SEC61A1, CCT2, PSMC1, TRMT61A, WDR82, MSC, CDC6, SOFU1
